Paper: PMC11591101
Gene lists read by software from the paper's tables and supplementary files (Rummagene). Names were converted to human gene symbols, whatever the organism studied; row order is not kept.

Column: animals-14-03170.nxml-Table_1-Defect; animals-14-03170.nxml-Table_3-Defect; animals-14-03170.nxml-Table_4-Haplotype; animals-14-03170.nxml-Table_6-Haplotype
Genes (7): CHD7, CHDH, F11, FGF8, GNRHR, PROK2, PROKR2

Column: animals-14-03170.nxml-Table_1-Gene
Genes (12): APAF1, APOB, ASS1, CENPU, F11, GART, ITGB2, LRP4, SDE2, SMC2, TFB1M, UMPS
